Source: Rummagene, which extracts columns of genes from supplementary tables. Genes are given as human symbols even where the study used another organism, and not in the table's order.

Genes (12): CCND2, ERAP1, PIK3R1, POSTN, PRG2, RHOB, SCG2, SLCO2A1, SOD1, STAB1, STC1, VTN
Column: medi-102-e32741.nxml--Angiogenesis-related_gene_name
Caption: the cohort (Fig. 3A and B). We identified the optimal gene signature consisting of **1**  Twelve angiogenesis-associated genes and corresponding coefficient valueCCND2ERAP1PIK3R1POSTNPRG2RHOBSCG2SLCO2A1SOD1STAB1STC1VTNRisk scoreHigh: ≥6.62

Paper: PMC9902003
